Gene lists read by software from the paper's tables and supplementary files (Rummagene). Names were converted to human gene symbols, whatever the organism studied; row order is not kept.

Genes (178): TIGAR CELSR2 SUSD5 GRPEL1 FOLH1 TMED8 YOD1 ACRBP FKBP1B QPCT ZPR1 ATP6V1G2 SERPINF2 LDLRAP1 ENTPD6 HLA-A SERPINA1 CSF3 PRKAB1 ANXA4 EIF4G3 ABO MPO CD300LF PDE5A COMMD1 RPA2 PFKFB2 IFIT3 GNPDA1 CERT1 GIPC2 ATXN2L CEP170 LTBP3 IL34 ASGR1 CHMP1A AAMDC CALB2 FES ANGPTL3 TGFBR3 TPR SEMA3F CA11 PCDH9 CTSS IL1RN ST13 MAN1A2 ANGPTL1 TRDMT1 NFKB1 HYOU1 DOK2 C7 NT5C3A UBE2L6 BMP6 CD300LG APOBR TEF PLEKHO1 LEPR PIGR HEXIM1 BTN2A1 MAP4K5 TIE1 SERPINF1 LRRC37A2 ITIH3 PARP1 DNPH1 ERI1 USP8 OBP2B TFPI EFEMP1 APOC1 CD164L2 MST1 GART LIFR ZP3 RPE FABP5 CXCL8 MMP10 FCGR3B CBS AP3B1 ITIH1 TYMP HS3ST3B1 ECM1 TRIM5 NFATC1 GDNF SDCCAG8 YES1 LTA ADAMTSL4 NUMB SUSD1 DTX3 HLA-E DAG1 PROCR ACTA2 IFI30 KIT PHLDB1 GC AARSD1 UMOD EFNA1 GORASP2 HYAL1 CALCOCO2 CDSN IQGAP2 FURIN CDKN2D HBZ MGLL MICALL2 AGER CHAC2 CD46 GSTP1 TK1 PCDH1 CD302 CXCL6 CDC27 MOG MYO9B STK4 INSR AOC1 BTN3A2 NOS3 TIMP4 ARFIP1 F11R DDHD2 PCSK7 PTK7 HLA-DRA TNFRSF6B RALY AGXT MEP1A NPTX2 PENK ACP1 TP53I3 DNAJA4 SLMAP TYRO3 CEACAM19 VWC2L TGFBI MRC1 WWP2 CLEC7A IL6R DPEP1 NEXN CD59 APOE BCAM PRSS53 LRP11 IGHMBP2 AIF1
Column: 13073_2025_1558_MOESM1_ESM.xlsx-ST4-Unnamed_1

Genes (70): AIF1 MST1 BCAM TK1 CEACAM19 TGFBI HLA-E TYMP TIMP4 LEPR ENTPD6 AGER TNFRSF6B SUSD1 APOE TRDMT1 SDCCAG8 UMOD DOK2 CA11 BTN2A1 CELSR2 CDSN AARSD1 ZPR1 ATP6V1G2 NT5C3A RPA2 WWP2 NFKB1 EFNA1 USP8 GIPC2 CSF3 ACTA2 COMMD1 IL1RN ERI1 SERPINA1 ABO CD46 HLA-A PARP1 ARFIP1 KIT LTA ASGR1 GSTP1 CXCL6 YES1 DAG1 APOC1 CXCL8 MYO9B EFEMP1 SERPINF2 HLA-DRA SEMA3F BTN3A2 FURIN ACP1 FOLH1 NFATC1 TEF ATXN2L HYAL1 CD164L2 CEP170 FKBP1B HEXIM1
Column: 13073_2025_1558_MOESM1_ESM.xlsx-ST5-Table_S5_SNP_heritabilities_estimated_from_LDSC_for_the_71_distinct_proteins_of_aging; 13073_2025_1558_MOESM1_ESM.xlsx-ST19-Unnamed_1

Genes (42): TNFRSF6B FOLH1 AGER CEACAM19 TIMP4 HLA-A ENTPD6 CELSR2 CD164L2 LTA FKBP1B LEPR ABO MST1 KIT SERPINA1 BTN3A2 COMMD1 SUSD1 UMOD AARSD1 BTN2A1 CXCL8 HLA-E SDCCAG8 APOC1 HYAL1 AIF1 GSTP1 HLA-DRA EFNA1 ATP6V1G2 GIPC2 IL1RN ACP1 WWP2 TGFBI CDSN SEMA3F CXCL6 BCAM APOE
Column: 13073_2025_1558_MOESM1_ESM.xlsx-ST6-Unnamed_1

Genes (56): ASGR1 FKBP1B ABO FOLH1 APOE IL1RN BTN2A1 SDCCAG8 CD46 GSTP1 ACTA2 SERPINA1 HLA-A ENTPD6 CSF3 ATP6V1G2 DOK2 SEMA3F AARSD1 BTN3A2 APOC1 TGFBI CELSR2 AGER NFATC1 COMMD1 CDSN KIT ERI1 HLA-DRA GIPC2 CEACAM19 EFNA1 TNFRSF6B CXCL6 WWP2 MST1 LTA DAG1 YES1 HYAL1 CA11 CEP170 TIMP4 AIF1 ZPR1 NFKB1 NT5C3A BCAM TRDMT1 HLA-E CXCL8 CD164L2 SUSD1 USP8 SERPINF2
Column: 13073_2025_1558_MOESM1_ESM.xlsx-ST7-Unnamed_1

Genes (61): CD46 CEP170 NFATC1 TNFRSF6B SDCCAG8 GSTP1 ABO SERPINA1 HLA-DRA BTN2A1 ATP6V1G2 GIPC2 CXCL8 APOE LTA SEMA3F TK1 IL1RN YES1 FURIN HLA-A BTN3A2 ARFIP1 PARP1 CEACAM19 AIF1 ASGR1 CELSR2 TGFBI COMMD1 BCAM NT5C3A EFEMP1 HYAL1 SERPINF2 AGER KIT CXCL6 NFKB1 TYMP CA11 DOK2 ACP1 USP8 ENTPD6 AARSD1 HLA-E TEF ZPR1 FKBP1B ACTA2 UMOD CDSN TRDMT1 LEPR WWP2 ATXN2L MST1 EFNA1 TIMP4 ERI1
Column: 13073_2025_1558_MOESM1_ESM.xlsx-ST8-Unnamed_1

Genes (707): SCG2 OPTC TGFBR3 TSHB TF CXCL10 IL1R1 APOM CHCHD6 BAIAP2 FURIN ST3GAL1 SYT1 POLR2F SCARF2 DPT FAM3D DPP4 LTBP2 LAMB1 INSL4 LAG3 NHERF2 OSMR GDF15 OGN EFNA1 COLEC12 PSCA IGFBP4 TFF3 ANGPTL4 CNTN1 CCL5 SERPINA5 NT5C3A C1QTNF1 INHBB GRN UMOD CHCHD10 FGFBP1 NRP1 IL15RA TAFA5 CLEC3B THBS2 CLMP PYDC1 RAB6A NCR3LG1 EPHA2 DCBLD2 VCAN HSPG2 TRAF2 THBD HJV SIT1 NID1 ADGRG2 SEPTIN8 VNN2 ADAM8 APOA1 LPO SKAP1 COL6A3 CXCL9 CSPG4 EGFL7 LMNB2 TIMP4 LEPR CLEC4D RTN4R TREM2 DMP1 PCDH7 LGALS9 SERPINA11 SORCS2 PRRT3 SELENOP LRIG1 CX3CL1 APOA2 GHR PDCD1 CD5 OCLN IL12B FABP3 TINAGL1 MATN2 CLEC7A PPP1R14D HGFAC CST5 LCN15 PTN OBP2B FETUB SCARB2 MMP13 DCTPP1 ICAM5 LRIG3 PSG1 FGL1 ACAN TTR SFRP4 CALB2 CD55 LAIR1 CDSN ROBO2 PLTP MMP10 MZB1 DSC2 ADA2 TNFSF13B DDR1 WFIKKN2 FGFR2 LGALS4 IL1R2 ISM1 ROR1 DLL1 TGOLN2 CLEC5A CEACAM5 CHRDL2 COL4A1 ANXA10 CD7 TNFRSF9 DTX3 LTBP3 PGF APOD CCL19 GMPR CTSS IL1RN MMP12 SERPINA12 ABCA2 PGA4 SDC4 VWC2L ACVRL1 CDCP1 CNTN2 CCL3 FCAMR CALCB BCHE APOA4 HAVCR1 CD300C ERBB3 IL12RB1 KLKB1 CLEC1A CD300LG CD93 RLN2 ERMAP GAS6 ENPP2 CBLIF CCL27 ALCAM MCAM PCSK9 SLC39A14 SCGN CDHR2 GGH MMP8 NECTIN2 SEMA7A TFRC BTN2A1 NPDC1 LRG1 CCN4 CA6 SCARA5 NT5C1A SFRP1 CLC CD163 PI3 LECT2 NUDT2 S100P EDA2R MSLN PIGR CD79B ORM1 CTSF SNCG CA14 ACTN4 TNFRSF13B SPON2 SEL1L NRCAM KLK11 VWC2 LGMN IGDCC4 CD109 TNFRSF6B TPK1 VEGFA TNFRSF14 CCL23 FSTL1 CCL18 C7 CTSB ADGRE2 ITGB7 AREG A1BG ANGPT2 CXCL17 GIP PLA2G15 EFHD1 NPC2 SPINT2 CD99 GUCA2A SRPX MDK LRRN1 CRTAC1 SERPINA3 IL19 HYAL1 GCHFR PTPRB KLRK1 ITIH3 CXCL13 PON1 FABP4 FAM3C CCL7 BCL2 ESM1 SPOCK1 TNFRSF4 GGT5 NOTCH1 SIGLEC7 LAMP3 QSOX1 HPSE LGALS3 IFI30 SIGLEC1 CCL11 BLMH TNFRSF21 DNER TNFSF8 SOST CXADR PTGDS CD58 SBSN CD200 TNF FGF21 LY6D CRIP2 B3GNT7 DKK3 XPNPEP2 MASP1 LILRB4 IL2RA ANG DMD GDF2 MET AHNAK PLA2G1B FAP TMPRSS5 MAMDC2 PDGFRA IL4R CPM FOLR1 GIPC2 CHI3L1 VASN CRELD1 MARCO MUC13 CTSD NHLRC3 CKB IL17D SEZ6L CXCL14 SERPING1 TNFRSF11B FGA SCGB1A1 TNFRSF11A EPS8L2 PLXNB2 OXT CFHR5 MMP9 CD248 CSF3 SELE MSR1 IFNLR1 ADGRF5 RETN REG3A CD4 IGFBP2 TNFRSF1A CHRDL1 SLURP1 TFF1 YAP1 CD74 GPR158 LRTM2 CA9 LGALS1 AGRP MOG HBEGF CCL4 GALNT2 SPP1 ADGRE5 LY96 ITGBL1 SPRR3 MRC1 SERPINB8 NCS1 ADAMTS16 HPGDS CD14 ASPN IL17RB ASGR1 SEZ6 SERPINC1 PDCD1LG2 F3 RET IGFBP7 B4GALT1 CDH17 NTRK3 PALM CEACAM8 TNFRSF10C CGREF1 PILRB FLRT2 BCL2L11 CD46 FABP1 CALB1 ADAMTSL2 LRP11 WFDC2 RNF149 B4GAT1 PALM2AKAP2 FGF5 FSTL3 IL17C HGF PAM S100A13 ADAM12 BMPER C1orf56 TFF2 SCGB3A2 CHGA CCL15 FABP2 TNFSF10 HMOX1 AGRN ACTA2 BCAM CCDC80 ADM IGF1R TNFRSF8 APOC1 CD48 CRH ADAMTS1 TNFRSF10A MFAP5 CTHRC1 GHRL HIP1R MMP3 FGF23 PRL MANSC4 XG PLA2G7 CD80 EFCAB14 ITGAV KIAA0319 CA12 GFRA3 BAMBI HSPB6 TGFA CHGB OMD TMPRSS11D AGR2 SLITRK1 NPPB IGFBP6 C2 GKN1 TNFSF12 BTD FCRL2 CRHBP STC2 ELN CHIT1 FAS TNFSF11 PON3 KLK4 VSIG4 PRAP1 CLEC14A CDH1 EDIL3 CSF1 SCG3 RBP2 NECTIN4 MILR1 COL18A1 WFDC12 CLSTN3 B2M APRT CTSV ENO3 NOTCH3 GOLM2 AXL OMG ANGPTL7 CFD MFAP4 PHOSPHO1 CST1 FAM3B KRT19 IL6 LAIR2 AGXT ENPP6 AMBP CKAP4 FAM20A RNASE6 CNTN5 IL6ST SUSD5 SPINK2 SDC1 EPO CLIC5 SPON1 PLA2G10 VWA1 IFNGR1 SLITRK6 SFTPA1 PROK1 CCL25 ACE2 PLAUR CDH6 MXRA8 REG1B CHAD CNTN3 WFDC1 HAVCR2 TFPI IL22 REG1A JAM2 ALPP SERPINA4 PRSS2 CDH2 NPTX1 PILRA CCL20 RELT BTN3A2 VGF KITLG PAEP COQ7 LAYN SCRG1 VAMP5 FCRL5 CRLF1 DPP10 TGFBR2 LMOD1 NCAM1 RNASET2 F12 ACE CBLN4 FOLR2 ITGA11 RNASE4 EFNA4 VCAM1 CFB CNTN4 PRSS8 NPY CGA KLK6 LTBR NFASC IDO1 NEFL SPINK1 ADAM9 PROC CCL21 CILP IL5RA ITGA2 EDN1 CPXM2 KLK15 LILRA5 IGFBPL1 ITGB1 GM2A CA3 CAPG LUZP2 OSCAR ARSB LGALS3BP OSM EPHB4 REG4 PSAP NBL1 ATRAID POF1B TIMP2 PLB1 PRCP BSG FBLN2 PIK3IP1 ADGRB3 SHISA5 SCGB3A1 CD274 CCN3 KLK3 CALCA PTH1R GCNT1 APOF CD28 EFEMP1 CD302 DKK4 VSIG2 SLAMF7 TNFRSF19 TNFRSF10B GPHA2 ICAM1 SLITRK2 CST3 ERBB4 TMPRSS15 USP28 RNASE1 KIRREL2 SPINK4 EPHB6 FSHB TACSTD2 EGFR CD276 CD27 LBP MSMB RTBDN MLN MERTK TIMP1 APCS PCDH12 ADAMTS15 PEPD CXCL16 SNAPIN PKD1 CD59 PTPRF IGFBP3 DCN REN TNFRSF12A TCN2 ST6GAL1 CD83 PTPRK PTPRN2 CRISP3 NRP2 NTRK2 KLK8 CHL1 NOS3 WIF1 SPINK6 PAG1 BGLAP FCAR TRIM21 LILRA2 ADGRG1 PENK GOT1 RSPO3 VAT1 COCH SFTPA2 SMOC1 THY1 WNT9A CRIM1 IL15 LIFR SLAMF8 TNFRSF17 PRELP PLAU LPCAT2 DRAXIN GFRA1 IL18BP KLRB1 PSPN TNFRSF1B AOC3 ITGB5 CAPS TNFSF13 CST7 RBFOX3 AFM CD300E BPIFB2 GPNMB NPL C6orf58 AFP MMP7 ULBP2 ANGPTL3 DPP6
Column: 13073_2025_1558_MOESM1_ESM.xlsx-ST10-Unnamed_1

Genes (789): SOD3 DKK3 MDK CCL16 IL12RB1 PHOSPHO1 PCDH1 SYT1 EPO APOC1 CHGA LUZP2 ADAM12 PLA2G10 LCN2 SOD2 ALPP CRTAC1 LGALS4 F3 GPR37 LGALS9 CD109 EFCAB14 EPHB6 SCLY ACAN CHI3L1 MATN3 FLT3LG SLC39A5 HSDL2 CRYBB1 NPL ADGRD1 TNFRSF1B CD55 SEZ6L MB CHRDL2 USP28 DKK4 ACY1 LBP MCFD2 ACE2 GALNT10 CD1C VWC2L DCXR TNFSF11 TNFRSF11B CALCB PPP1R14D IGSF21 SPON2 ST3GAL1 ANXA10 COCH CPA4 PDZK1 CCL20 ITGBL1 PRRT3 AOC3 DPT ALCAM VAMP5 ANGPT2 ADH1B REG1B RARRES2 GPRC5C LAIR1 PCDH17 GFER MSMB ANGPTL7 BTN2A1 TFF3 NPTX1 CTSD GABARAP HIP1R VASN CD83 CALCA PTPRF LGALS3 CXCL17 ROR1 ADGRE5 IL1R1 GDF15 CD300C PEPD CAPG PSG1 SLITRK6 SLITRK2 JAM2 ACVRL1 PENK LTBR PHLDB1 HSD17B14 IL17RB LCP1 PI3 SOST HAVCR1 IL17C EFNA4 BAIAP2 SPINT2 SMOC1 PLIN3 CD300E APRT HYAL1 MAMDC2 TNFRSF9 STC1 FDX2 PROS1 SCARA5 HMOX1 APOM IL6 CHGB TFF2 SCN4B AMY2B ENDOU LTBP2 CD164 FABP2 BSG LAMB1 ESM1 TNFRSF1A SPINK1 FGF5 RBKS NUDT5 ADA2 CLEC7A CCL23 ROBO2 JAM3 VEGFD CNTN3 SEMA3F CXCL9 IL4R GPIHBP1 EPHA2 DTX3 VCAM1 CD276 SPINK4 PON3 ROBO1 NPPB C7 AGR2 PILRA PIGR CXCL16 FSHB PRELP CLEC5A SUSD2 ITGA5 ALDH1A1 PDCD1LG2 SNCG CD163 INHBB ERBB3 HNRNPUL1 IGF1R KLK8 F7 IGFBP2 GLA WFDC1 TALDO1 GHR TNFRSF4 AGRN ICAM1 CTSS IGFBPL1 CES1 XPNPEP2 LYPD3 HRC IL19 CCL14 IGSF9 LIFR VCAN ANG NPC2 ASGR1 ZBTB17 GAST TNFRSF11A POMC AFP RARRES1 AXL TNFSF10 CCL11 SCRG1 SLC39A14 CST3 MRC1 LY6D CES2 CDH15 UPB1 RNF149 CST5 NXPH1 COL5A1 EPHA1 ITGB7 DPP6 SPINK6 TGFBR2 TNFSF13B OGN GGT5 TMSB10 HMOX2 C1orf56 CRHBP CREG1 AREG ADGRE2 TNFRSF12A SEL1L F13B MERTK CD46 RNASE1 B2M FGF23 FSTL1 COX5B OCLN LMNB2 IL1RN COLEC12 TNFRSF6B CA3 CTSL ANXA2 CDHR2 IGFBP3 CCL18 TNFRSF14 PSPN CD93 LDLR COL18A1 CXCL14 AHNAK NRP1 RBP2 GPC1 ADAM15 SDHB CCL21 ERBB4 IGSF3 EFHD1 WFDC2 DTNB CALB1 PDGFRA NT5C1A NOTCH3 INSL5 IL15RA PALM NOS1 TPP1 FLT1 CLEC4M CA14 SHBG NCR3LG1 CGREF1 THOP1 LGALS1 KLRB1 CHRDL1 APOA2 APOE SUOX BCL2L15 SSC5D IFI30 YAP1 STX4 TIMP1 TGFBR3 NBL1 BCHE ITGB6 CPM EPHB4 CD80 ENO3 CCN4 CDNF CCN1 GRPEL1 NELL1 LY75 ADM NPDC1 SIGLEC10 DLL1 COL15A1 CD160 CKB POLR2F SDC1 MFAP4 ITIH3 UMOD CCL15 CD300LG ACP5 EDIL3 DSG3 ADAM22 ACE SCARF2 CLMP MVK CCN3 RTN4R TACSTD2 SERPIND1 NCAN IL15 AHNAK2 PON1 OBP2B TNFRSF19 IGSF8 KLRD1 RET IFNGR1 GDNF VIT CCL22 ADAMTS15 PGF CD28 ABCA2 SCGN PTS RTBDN DRAXIN KLK11 HSPB6 TAFA5 REG3A S100P NCR1 PRSS2 SCG2 SORD TINAGL1 KLB CPXM2 PON2 RIDA EFNA1 BCAM ITGAM TRIAP1 CEACAM20 DDC CSF1 FOLR1 PRCP MUC13 CTSE SLAMF1 SCARB2 MSR1 HNMT SIRPA KAZALD1 FCER2 FGFBP3 TXNDC5 PROK1 ART3 SSC4D CA6 GFRA1 DCBLD2 CDCP1 PDCD1 CRISP3 PALM2AKAP2 KYNU IMMT ATRAID CNTN4 MEP1B CBS SPINT1 AFM TFF1 HSPG2 MME WFDC12 SHISA5 CD200 GCHFR SPOCK1 AGXT KRT18 CELSR2 CD4 ELN SCGB1A1 RSPO3 BOC CFD SIGLEC1 BLMH KLK4 CLSTN2 CLEC14A KLK3 OGFR XCL1 ACY3 LCN15 DMD HAVCR2 CCL3 CNTN2 LTBP3 BCL2L11 FGL1 TIMP4 GSTA3 MMP7 PLAUR CWC15 FAM3B PSIP1 ADGRB3 RETN CGA TNFRSF21 GUCA2A ENTPD6 PPL THY1 MILR1 CRIP2 EPS8L2 PBXIP1 TPK1 CXADR ADGRG1 CEACAM16 CCDC80 PRAP1 PILRB CSTB PAMR1 FUOM PYY NPPC PLA2G7 CD59 BCAN IL18BP MEP1A CANT1 BNIP3L ADAMTSL2 CA9 EFNB2 CD27 PCDH7 PVR SELPLG LPCAT2 RNASE6 NPY HSPA2 CRIM1 SPP1 RBFOX3 NEFL CLEC1A ESAM ECHS1 SPON1 PREB CD38 KRT19 CTHRC1 LRIG3 CRELD1 CD48 PNLIPRP1 ADH4 HSD11B1 PTPRS GIPC2 LILRB4 AGRP CEACAM19 SEMA7A FABP6 RSPO1 TNFRSF10A APOD REG1A NECTIN2 CCL27 MSLN RGMA HYOU1 SLAMF8 NAGPA FABP1 CLEC6A CYTL1 P4HB NRCAM DMP1 MYL4 SLURP1 CDH3 C1QTNF1 PCBD1 RLN2 RGMB NTRK2 NDUFS6 IGF2R ULBP2 BAMBI GPNMB CDH1 CALB2 ADGRG2 CTSO CHCHD10 PTPRN2 CCL25 LAMP3 FTCD GUSB TNFSF13 PRSS22 FAM3C FABP5 APOA1 SDC4 IGFBP7 DLK1 MANSC1 KLK10 CD274 B3GNT7 PTGR1 VSIG4 APOA4 IL10RB REN QSOX1 BRK1 LETM1 LAYN IL1R2 ERBB2 ITGAV BTN3A2 FLRT2 CCN5 PRSS8 CDH17 CD302 CFC1 MOG CFH IL20RA FGFR2 SMOC2 ASAH2 GOLM2 FABP3 OSMR IGFBP4 LAG3 SERPINF1 IL18R1 CA12 POF1B VWC2 ALDH3A1 DDR1 TCOF1 BAG3 SMPD1 TMPRSS15 CST6 TGFA ANGPTL3 GM2A PLA2G15 GDF2 AMBP CD40 REG4 SIGLEC6 CD14 LMOD1 CD207 PSAP CEACAM5 CILP EDN1 PTH1R GPHA2 MMP3 DNM3 MFAP5 IL6ST FBLN2 HEPH GGH TCN2 KIAA0319 AKR1B10 XG CBLIF PTPRK UBE2L6 NECTIN4 CD248 FCRLB DDAH1 CXCL8 SNRPB2 COL4A1 TFPI LAMP2 PEBP1 JUN TNFRSF13B LRP11 THBS2 SIGLEC8 NOMO1 OMD NFASC KRT8 MAD1L1 NCS1 COL6A3 LRIG1 SIGLEC7 CD5 CTSV ANGPTL4 DCN PODXL2 BMPER TREH RELT CDSN RBP5 BCL2 TNFRSF10B SELL NPTX2 PGA4 GRN FSTL3 RBP7 GFRA3 HAO1 WNT9A FABP4 SORCS2 CTSZ LCAT RNASE4 PKD1 CA4 DPY30 MFGE8 KIF1C VSIG2 CDH2 NUCB2 TFRC CPA2 IL17D ADAM9 SUSD5 ACTA2 LECT2 APOL1 WFIKKN1 LYPD8 CDH6 CNTN5 SPINK5 SCAMP3 FST CLEC4D PCSK9 CKAP4 FURIN SETMAR MMP12 CD99 CPVL GCG INSL4 GSTA1 KLK6 C2 PRL OLFM4 SIRPB1 B4GALT1 PSME2 DPP4 DBI CHCHD6 CD74 DSC2 FAS CD79B MIA IL12B EFEMP1 TXN FOLR2 PLXNB2 PKD2 TNF CYB5R2 PTGDS PIK3IP1 RNASET2 GH1 KHK MXRA8 FCAMR HS6ST2 EDA2R HGF FAM3D IL33R MEPE ASS1 CX3CL1 IGFBP6 SEPTIN8 STC2 TGOLN2 SPINK2 THBD GCNT1 PROC CA5A KLK13 MMP10
Column: 13073_2025_1558_MOESM1_ESM.xlsx-ST11-Unnamed_1

Genes (35): KIT BTN2A1 CXCL6 TK1 NFKB1 IL1RN EFNA1 SERPINA1 COMMD1 NT5C3A ENTPD6 FURIN HLA-DRA FOLH1 HYAL1 AGER HLA-E CSF3 BTN3A2 CEP170 CDSN CELSR2 ATXN2L APOE AIF1 ASGR1 LTA ATP6V1G2 BCAM HLA-A NFATC1 PARP1 HEXIM1 APOC1 CXCL8
Column: 13073_2025_1558_MOESM1_ESM.xlsx-ST13-Table_S13_Protein-protein_interactions_PPIs_between_the_71_distinct_proteins_of_the_multidimensional_aging_phenotypes

Genes (33): UMOD WWP2 SERPINA1 LTA CXCL8 CELSR2 TK1 YES1 NT5C3A HEXIM1 KIT RPA2 SDCCAG8 APOE SERPINF2 LEPR HLA-E ZPR1 DAG1 CD46 FURIN NFKB1 IL1RN PARP1 HLA-DRA SUSD1 TGFBI TYMP BTN3A2 USP8 SEMA3F HLA-A CXCL6
Column: 13073_2025_1558_MOESM1_ESM.xlsx-ST13-Unnamed_1

Genes (173): GRPEL1 STK4 YOD1 FURIN MEP1A SUSD1 ST13 TFPI SERPINF2 DDHD2 SERPINF1 PARP1 CDKN2D RPE ECM1 GIPC2 CLEC7A ENTPD6 MYO9B PTK7 RALY IL6R LIFR GART PRKAB1 DAG1 AARSD1 ATXN2L CD300LG BTN3A2 RPA2 BMP6 TEF AGXT DOK2 CALCOCO2 TYMP SLMAP NPTX2 HYAL1 APOE C7 IFIT3 PRSS53 ASGR1 TPR FABP5 PENK FOLH1 SERPINA1 MICALL2 ACTA2 ERI1 TNFRSF6B MAN1A2 IL1RN ANGPTL1 PFKFB2 NOS3 BTN2A1 HS3ST3B1 CHMP1A MPO TGFBI EFNA1 FES WWP2 CD164L2 CD46 SUSD5 MAP4K5 ACRBP PHLDB1 GDNF NEXN LDLRAP1 CDC27 MOG GSTP1 CD300LF CHAC2 CD59 GC USP8 QPCT CALB2 MMP10 UMOD TIE1 ZP3 CDSN TMED8 HLA-DRA LTBP3 NFKB1 GNPDA1 MST1 YES1 COMMD1 SEMA3F AOC1 LTA CSF3 ITIH3 HLA-A IQGAP2 NFATC1 TK1 CBS IFI30 TP53I3 GORASP2 IGHMBP2 EIF4G3 CEP170 CD302 HEXIM1 ATP6V1G2 AP3B1 TRDMT1 CXCL6 NT5C3A PDE5A BCAM LEPR PIGR ANXA4 TIMP4 PLEKHO1 PROCR LRP11 AAMDC CELSR2 NUMB DPEP1 UBE2L6 HBZ TRIM5 ANGPTL3 DTX3 KIT TYRO3 FCGR3B LRRC37A2 CA11 SDCCAG8 OBP2B CTSS VWC2L AGER FKBP1B PCDH1 ABO DNPH1 F11R ADAMTSL4 PCDH9 APOC1 APOBR INSR MGLL AIF1 PCSK7 TGFBR3 HYOU1 HLA-E EFEMP1 ARFIP1 DNAJA4 ACP1 IL34 ITIH1 CEACAM19
Column: 13073_2025_1558_MOESM1_ESM.xlsx-ST14-Table_S14_Gene_expression_of_the_identified_proteins_in_the_MR_analysis_based_on_GTEx_v8_30_general_tissues_in_FUMA_platform; 13073_2025_1558_MOESM1_ESM.xlsx-ST14-Unnamed_1

Genes (66): CD46 NFATC1 TGFBI CA11 NT5C3A SEMA3F MST1 ATP6V1G2 HEXIM1 ASGR1 BTN3A2 EFEMP1 DAG1 GSTP1 MYO9B SERPINF2 TEF IL1RN APOE CXCL6 CELSR2 BCAM HLA-E LEPR TIMP4 GIPC2 AGER APOC1 TRDMT1 RPA2 EFNA1 ATXN2L CEP170 CSF3 DOK2 AARSD1 ARFIP1 ERI1 BTN2A1 TK1 PARP1 FURIN ACTA2 FKBP1B NFKB1 UMOD ENTPD6 YES1 LTA SDCCAG8 WWP2 HLA-DRA CEACAM19 CDSN SERPINA1 KIT CD164L2 TYMP ACP1 HLA-A FOLH1 COMMD1 SUSD1 USP8 AIF1 HYAL1
Column: 13073_2025_1558_MOESM1_ESM.xlsx-ST16-Unnamed_1

Genes (64): ARFIP1 CDSN ATXN2L NFATC1 HLA-A DOK2 HLA-DRA APOE TRDMT1 ENTPD6 AIF1 GIPC2 CXCL8 CEACAM19 KIT ERI1 AGER ACTA2 SEMA3F CXCL6 FURIN MYO9B IL1RN DAG1 TYMP CA11 PARP1 SDCCAG8 TIMP4 CSF3 ASGR1 COMMD1 APOC1 FKBP1B ABO AARSD1 TGFBI LEPR BCAM USP8 UMOD SUSD1 EFNA1 HYAL1 CELSR2 RPA2 CD46 HLA-E BTN3A2 LTA NFKB1 TNFRSF6B EFEMP1 TK1 FOLH1 SERPINF2 SERPINA1 CEP170 NT5C3A MST1 BTN2A1 YES1 WWP2 HEXIM1
Column: 13073_2025_1558_MOESM1_ESM.xlsx-ST17-Table_S17_Phenotype-wide_association_analyses_of_the_71_distinct_proteins_of_aging_across_a_spectrum_of_diseases_in_the_UK_Biobank

Genes (12): FOLH1 YES1 CXCL8 LTA LEPR PARP1 TYMP NFKB1 KIT AGER ASGR1 GSTP1
Column: 13073_2025_1558_MOESM1_ESM.xlsx-ST18-Table_S18_Druggability_evaluation_of_the_71_distinct_proteins_of_aging

Genes (69): BCAM MST1 HLA-A SDCCAG8 HEXIM1 APOE AGER SERPINA1 APOC1 CDSN TNFRSF6B NFKB1 AARSD1 LEPR SERPINF2 ZPR1 ASGR1 ENTPD6 CXCL6 LTA TIMP4 CA11 TYMP TGFBI SUSD1 NT5C3A FOLH1 DOK2 USP8 ATP6V1G2 CD46 FURIN GIPC2 BTN3A2 ATXN2L SEMA3F DAG1 ARFIP1 CEP170 IL1RN YES1 EFEMP1 CXCL8 TRDMT1 ACTA2 EFNA1 COMMD1 TK1 GSTP1 CEACAM19 MYO9B HLA-E BTN2A1 CELSR2 FKBP1B NFATC1 ACP1 ERI1 WWP2 ABO PARP1 KIT UMOD HYAL1 CSF3 RPA2 TEF HLA-DRA AIF1
Column: 13073_2025_1558_MOESM1_ESM.xlsx-ST21-Table_S21_The_associations_between_the_71_distinct_proteins_of_the_aging_and_249_metabolites_in_the_UK_Biobank

Genes (52): BTN2A1 APOE BTN3A2 TK1 BCAM CEACAM19 NFKB1 TNFRSF6B SDCCAG8 AIF1 ERI1 COMMD1 NT5C3A IL1RN UMOD ACTA2 ASGR1 KIT SERPINF2 TIMP4 NFATC1 HEXIM1 HYAL1 ATXN2L MST1 TEF ENTPD6 HLA-E ARFIP1 DOK2 GSTP1 GIPC2 TRDMT1 DAG1 HLA-DRA YES1 FURIN MYO9B CDSN CD46 SERPINA1 ABO SUSD1 EFEMP1 TYMP CXCL6 CEP170 CELSR2 APOC1 EFNA1 HLA-A FKBP1B
Column: 13073_2025_1558_MOESM1_ESM.xlsx-ST22-Table_S22_The_mediation_analyses_of_the_plasma_metabolites_in_the_pathways_linking_the_71_distinct_proteins_to_aging_phenotypes_in_the_UK_Biobank

Paper: PMC12535002
